Paper: PMC12580130
Gene lists read by software from the paper's tables and supplementary files (Rummagene). Names were converted to human gene symbols, whatever the organism studied; row order is not kept.

Column: DataSheet2.docx-1-Unnamed_0
Genes (8): CXCL10 CD86 SPP1 RSAD2 RUNX2 IL6 BGLAP GAPDH
